Paper: PMC10809092
Source: Rummagene, which extracts columns of genes from supplementary tables. Genes are given as human symbols even where the study used another organism, and not in the table's order.

Column: mmc1.pdf-3-NNTM
Genes (5): ACTB, CLIP1, MBP, NEBL, NF1

Column: mmc1.pdf-5-Protein_Name
Genes (5): ANK3, CTNNA2, MVP, PRKDC, SPTBN1
